Paper: PMC4282817
Gene lists read by software from the paper's tables and supplementary files (Rummagene). Names were converted to human gene symbols, whatever the organism studied; row order is not kept.

Column: v1.xml-Table_1-Gene_of_Target
Genes (8): AGT GHR GHRH GHRHR IGF1R IRS2 SIRT1 UCP2
